Gene lists read by software from the paper's tables and supplementary files (Rummagene). Names were converted to human gene symbols, whatever the organism studied; row order is not kept.

Genes (9): ALKBH5 METTL14 ZC3H13 METTL3 BUD23 WTAP FTO NSUN5 YTHDF2
Column: fimmu-16-1583039.nxml-Table_1-Methylation_types

Genes (28): TET3 VIRMA ALKBH3 YBX1 WDR4 ALKBH1 TET2 YTHDC1 WTAP BUD23 TRMT112 ZC3H13 YTHDF3 TET1 METTL14 IGF2BP1 HNRNPA2B1 HNRNPC ALKBH5 ALYREF FTO NSUN5 RNMT IGF2BP3 IGF2BP2 YTHDC2 YTHDF2 YTHDF1
Column: fimmu-16-1583039.nxml-Table_2-Roles_in_RNA_Modification

Genes (9): METTL3 YBX1 FTO WTAP DNMT3A YTHDF1 IGF2BP1 ALKBH5 IGF2BP3
Column: fimmu-16-1583039.nxml-Table_3-Targets

Genes (22): ALKBH3 METTL14 WTAP RNMT TRMT10C ALYREF TRMT112 EIF3A TRDMT1 YBX1 FTO METTL1 WDR4 VIRMA RRP8 TRMT61B ALKBH5 FMR1 BUD23 ZC3H13 ALKBH1 METTL3
Column: Table1.docx-0-Regulators

Paper: PMC12133848
